Paper: PMC8432763
Source: Rummagene, which extracts columns of genes from supplementary tables. Genes are given as human symbols even where the study used another organism, and not in the table's order.

Column: pone.0257417.s001.docx-0-Gene_name
Caption: liver were designed using BLAST (https://blast.ncbi.nlm.nih.gov/Blast.cgi) according to the available sequences in the NCBI (**S1 Table**)  Primers used for quantitative real-time PCR.(DOCX)  Click here for additional data file
Genes (10): ALCAM, ALDOB, CA14, CAT, CLCA1, CYP11A1, FBXO2, FMO5, FZD4, GALE
